Source: Rummagene, which extracts columns of genes from supplementary tables. Genes are given as human symbols even where the study used another organism, and not in the table's order.

Genes (214): ABCG1 ACTB ADAMTS1 ADAMTS5 ADARB1 AGPAT3 AIRE APP ATP5PF ATP5PO B3GALT5 BACE2 BACH1 BRWD1 BTG3 C21orf140 C21orf58 C21orf91 C2CD2 CBR1 CBR3 CCT8 CFAP298 CFAP410 CHAF1B CHODL CLDN14 CLDN17 CLDN8 CLIC6 COL18A1 COL6A1 COL6A2 CRYAA CRYZL1 CSTB CXADR CYYR1 DIP2A DNAJC28 DNMT3L DONSON DOP1B DSCAM DYRK1A EPCIP ERG ETS2 EVA1C FAM3B FTCD GABPA GART GATD3 GET1 GRIK1 HEMK2 HLCS HMGN1 HSF2BP HSPA13 HUNK ICOSLG IFNAR1 IFNAR2 IFNGR2 IGSF5 IL10RB ITGB2 ITSN1 JAM2 KCNE1 KCNE2 KCNJ15 KCNJ6 KRTAP10-1 KRTAP10-10 KRTAP10-11 KRTAP10-12 KRTAP10-2 KRTAP10-3 KRTAP10-4 KRTAP10-5 KRTAP10-6 KRTAP10-7 KRTAP10-8 KRTAP10-9 KRTAP11-1 KRTAP12-1 KRTAP12-2 KRTAP12-3 KRTAP12-4 KRTAP13-1 KRTAP13-2 KRTAP13-3 KRTAP13-4 KRTAP15-1 KRTAP19-1 KRTAP19-2 KRTAP19-3 KRTAP19-4 KRTAP19-5 KRTAP19-6 KRTAP19-7 KRTAP19-8 KRTAP20-1 KRTAP20-2 KRTAP20-3 KRTAP21-1 KRTAP21-2 KRTAP21-3 KRTAP22-1 KRTAP22-2 KRTAP23-1 KRTAP24-1 KRTAP25-1 KRTAP26-1 KRTAP27-1 KRTAP6-1 KRTAP6-2 KRTAP6-3 KRTAP7-1 KRTAP8-1 LCA5L LIPI LOC102723475 LRRC3 LSS LTN1 MAP3K7CL MCM3AP MIS18A MORC3 MRAP MRPL39 MRPS6 MX1 MX2 MYB MYC NCAM2 NDUFV3 NRIP1 OLIG1 OLIG2 PAXBP1 PCBP3 PCNT PCP4 PDE9A PDXK PFKL PIGP PKNOX1 POFUT2 POLR2A POTED PRDM15 PRMT2 PSMG1 PTTG1IP PWP2 RBM11 RCAN1 RIPK4 RIPPLY3 RPL9 RRP1 RRP1B RSPH1 RUNX1 RWDD2B S100B SAMSN1 SCAF4 SETD4 SF3B3 SH3BGR SIK1 SIM2 SLC19A1 SLC37A1 SLC5A3 SLX9 SOD1 SON SPATC1L SUMO3 SYNJ1 TCP10L TFF1 TFF2 TFF3 TIAM1 TMEM50B TMPRSS15 TMPRSS2 TMPRSS3 TPTE TRAPPC10 TRPM2 TSPEAR TTC3 U2AF1 UBASH3A UBE2G2 UMODL1 URB1 USP16 USP25 VPS26C WDR4 YBEY ZBTB21
Column: BLOOD_BLD-2022-017619-mmc3.xlsx-sgRNA_sequences-Unnamed_1; BLOOD_BLD-2022-017619-mmc3.xlsx-CMK_sgRNA_screen_results-Unnamed_1; BLOOD_BLD-2022-017619-mmc3.xlsx-CMK_sgRNA_screen_analysis-Unnamed_1; BLOOD_BLD-2022-017619-mmc3.xlsx-K562_sgRNA_screen_results-Unnamed_1; BLOOD_BLD-2022-017619-mmc3.xlsx-K562_sgRNA_screen_analysis-Unnamed_1
Caption: Supplemental Table 3

Genes (577): AGXT AHR AIRE ALX3 ALX4 APEH ARID5A ARID5B ARNT ARX ASCL1 ASCL2 ATF1 ATF2 ATF6 ATF7 ATOH1 BABAM2 BACH1 BACH2 BARHL1 BARHL2 BARX1 BARX2 BATF BATF3 BBX BCL11A BCL6 BHLHA15 BHLHE40 BHLHE41 BMAL1 BNC1 BPTF BSX CARF CCDC6 CDX1 CDX2 CEBPA CEBPB CEBPD CEBPE CEBPG CREB1 CREB3 CREB3L2 CRX CSRNP1 CSRNP3 CTCF CTCFL CUX1 CUX2 DBP DDIT3 DEAF1 DLX1 DLX2 DLX3 DLX4 DLX5 DMBX1 DMP1 DMRT1 DMRT2 DMRT3 DMRTA1 DUX4 E2F1 E2F2 E2F3 E2F4 E2F6 E2F7 E4F1 EBF1 EGR1 EGR2 EGR3 EGR4 EHF ELF1 ELF2 ELF3 ELF4 ELF5 ELK1 ELK3 ELK4 EMX2 EN1 EN2 EOMES ERG ESR2 ESRRA ESRRB ESRRG ESX1 ETS1 ETS2 ETV1 ETV3 ETV4 ETV5 ETV6 EVX1 EVX2 FEZF1 FLI1 FOSL1 FOSL2 FOXA1 FOXA2 FOXC1 FOXD1 FOXD3 FOXF2 FOXH1 FOXI1 FOXJ1 FOXJ3 FOXK1 FOXK2 FOXL1 FOXN1 FOXO1 FOXO3 FOXP1 FOXP2 FOXQ1 GABPA GABPB1 GATA1 GATA2 GATA3 GATA4 GATA5 GATA6 GBX1 GBX2 GC GCM1 GFI1 GFI1B GLI1 GLI2 GLI3 GLIS1 GLIS2 GLIS3 GMEB2 GRHL1 GRHL2 GRHL3 GSC GSX1 GSX2 GTF3A GTF3C1 GZF1 HAS1 HBP1 HELT HES1 HES7 HESX1 HHEX HIC1 HIF1A HINFP HIVEP1 HLF HLTF HMGA1 HMX1 HMX2 HMX3 HNF1A HNF1B HNF4A HNF4G HOMEZ HOXA1 HOXA10 HOXA11 HOXA13 HOXA2 HOXA3 HOXA4 HOXA5 HOXA6 HOXA9 HOXB13 HOXB3 HOXB4 HOXB5 HOXB6 HOXB7 HOXB8 HOXB9 HOXC10 HOXC11 HOXC12 HOXC13 HOXC4 HOXC5 HOXC6 HOXC8 HOXC9 HOXD1 HOXD10 HOXD11 HOXD12 HOXD13 HOXD3 HOXD8 HPF1 HSF1 HSF2 HSF5 IKZF1 IKZF3 IKZF5 INSM1 IRF1 IRF2 IRF3 IRF4 IRF5 IRF6 IRF7 IRF8 IRF9 IRX2 IRX3 IRX4 IRX5 IRX6 ISL1 ISL2 ISX JARID2 JDP2 JUN JUNB JUND KCNIP3 KLF1 KLF10 KLF12 KLF13 KLF14 KLF15 KLF2 KLF3 KLF4 KLF5 KLF6 KLF7 LBX2 LEF1 LHX1 LHX2 LHX3 LHX4 LHX5 LHX6 LHX8 LHX9 LMX1A LMX1B LRRFIP1 MAFA MAFB MAFF MAFK MAX MAZ MECOM MEF2A MEF2C MEIS1 MEIS3 MEOX1 MGA MIXL1 MNT MNX1 MSX1 MSX2 MTF1 MYBL1 MYBL2 MYCN MYF5 MYF6 MYOD1 MYRF MYT1 MYT1L MZF1 NACA NANOG NEUROD1 NF1 NFAT5 NFATC1 NFE2 NFE2L1 NFE2L2 NFIB NFIL3 NFYA NKRF NKX3-2 NME1 NOBOX NPRL3 NR2C2 NR2F2 NR2F6 NR4A1 NR5A2 NR6A1 NRF1 NRL OLIG2 ONECUT1 ONECUT2 OSR1 OSR2 OTP OTX1 OTX2 OVOL1 PATZ1 PAX2 PAX3 PAX4 PAX5 PAX6 PAX7 PAX8 PAX9 PBX1 PBX3 PDX1 PEG3 PHOX2A PHOX2B PIAS2 PITX2 PITX3 PKNOX1 PKNOX2 PLAG1 PLAGL1 PLXNA2 POU2F3 POU3F2 POU3F3 POU3F4 POU6F1 POU6F2 PPARA PPARG PRDM1 PRDM14 PRDM15 PRDM16 PRDM4 PRDM5 PREB PROP1 PROX1 PRRX1 PRRX2 PURA RARA RARG RAX RBPJ REPIN1 REST RFX1 RFX2 RFX3 RFX4 RFX5 RFX6 RFX7 RORA RREB1 RUNX1 RUNX2 RUNX3 RXRA SALL1 SALL2 SALL4 SATB1 SCRT1 SCRT2 SCX SF1 SHOX2 SIX1 SIX2 SIX3 SIX4 SIX6 SLC7A1 SMAD3 SMAD4 SNAI1 SNAI2 SNAI3 SOAT1 SOX1 SOX10 SOX11 SOX12 SOX13 SOX14 SOX15 SOX17 SOX18 SOX2 SOX21 SOX3 SOX30 SOX4 SOX5 SOX6 SOX7 SOX8 SOX9 SP1 SP2 SP4 SPDEF SPI1 SPIB SPIC SPZ1 SRF SRY STAT1 STAT3 STAT5A STAT5B STAT6 TBR1 TBX15 TBX20 TBX21 TBX5 TBX6 TCF12 TCF15 TCF21 TCF3 TCF7 TCF7L1 TCF7L2 TEAD4 TEF TGIF1 TGIF2 TGIF2LX THAP1 THAP11 THRA THRB TLX1 TLX2 TP53 TP63 TTF1 TWIST1 USF1 USF2 USP7 VAX1 VAX2 VEZF1 VSX1 WT1 XBP1 YBX1 YY1 YY2 ZBED1 ZBED4 ZBTB14 ZBTB16 ZBTB18 ZBTB24 ZBTB3 ZBTB32 ZBTB38 ZBTB48 ZBTB6 ZBTB7A ZBTB7B ZEB1 ZFHX3 ZFP30 ZFP41 ZFP57 ZFP64 ZFP82 ZFX ZIC1 ZIC2 ZIC3 ZIC5 ZKSCAN3 ZNF134 ZNF140 ZNF143 ZNF16 ZNF175 ZNF200 ZNF202 ZNF213 ZNF217 ZNF219 ZNF232 ZNF239 ZNF24 ZNF250 ZNF263 ZNF273 ZNF276 ZNF281 ZNF282 ZNF30 ZNF300 ZNF32 ZNF322 ZNF34 ZNF345 ZNF35 ZNF350 ZNF354A ZNF354C ZNF37A ZNF382 ZNF384 ZNF396 ZNF410 ZNF419 ZNF436 ZNF444 ZNF449 ZNF513 ZNF524 ZNF589 ZNF628 ZNF652 ZNF660 ZNF667 ZNF692 ZNF704 ZNF708 ZNF76 ZNF768 ZNF771 ZNF85 ZSCAN10 ZSCAN16 ZSCAN4 ZSCAN9
Column: BLOOD_BLD-2022-017619-mmc7.xlsx-Table_S5-Supplemental_Table_7_Transcription_factor_overrepresentation_results_related_to_Figure_5
Caption: Supplemental Table 7

Paper: PMC10023736
